Paper: PMC6066568
Gene lists read by software from the paper's tables and supplementary files (Rummagene). Names were converted to human gene symbols, whatever the organism studied; row order is not kept.

Column: fcell-06-00078.nxml--Ensemble
Caption: a list of all known paraspeckle proteins based on annotated protein-coding RNAs detected (Table **2**)  Expression of paraspeckle-protein encoding mRNAs in human follicle developmentAHDC1AKAP8LCELF6CIRBPCPSF6CPSF7DAZAP1DLX3EWS/EWSR1*1FAM98AFIGNFUS*1HNRNPA1L2HNRNPFHNRNPH1HNRNPH3HNRNPKHNRNPRHNRNPUL1MEX3C*1NONO*1NUDT21PSPC1RBM3RBM4BRBM7RBM12RBM14RBMXRUNX3SFPQSRSF10SS18L1TAF15*1UBAP2LZC3H6Symbol*1ZNF335TARDBPEWS/EWSR1*2,3FUS*2,3SymbolEWS/EWSR1FUSMEX3CNONOTAF15
Genes (37): HNRNPK, RBM7, TSLIG3A, HNRNPA1L2, HNRNPR, RBM4B, RBM3, RBM14, MEX3C, SFPQ, HNRNPH3, SRSF10, FUS, UBAP2L, DLX3, PSPC1, CPSF7, HNRNPUL1, NONO, RUNX3, RBM12, HNRNPF, ZC3H6, CPSF6, ZNF335, CIRBP, FIGN, NUDT21, RBMX, DAZAP1, TARDBP, EWSR1, HNRNPH1, CELF6, AKAP8L, AHDC1, SS18L1

Column: fcell-06-00078.nxml--Symbol
Genes (37): CPSF6, UBAP2L, CPSF7, SRSF10, NONO, HNRNPH3, AKAP8L, HNRNPF, AHDC1, CIRBP, HNRNPH1, TSLIG3A, SS18L1, DAZAP1, ZNF335, RBM12, DLX3, HNRNPUL1, TARDBP, RBMX, RBM4B, RUNX3, HNRNPK, MEX3C, CELF6, RBM3, PSPC1, RBM14, SFPQ, HNRNPR, FUS, NUDT21, ZC3H6, FIGN, TAF15, HNRNPA1L2, RBM7
